Paper: PMC3592476 (part 3 of 3)
Gene lists read by software from the paper's tables and supplementary files (Rummagene). Names were converted to human gene symbols, whatever the organism studied; row order is not kept.

Column: supp_gks959_nar-01501-x-2012-File009.xls-150_min_T_D_vs_150_min_TsA-Gene
Caption: Supplementary Data
Genes (355): ABHD18, ADARB1, AFF1, AGAP6, AGPAT4, AGPAT5, AGTRAP, AHI1, AKR1D1, ALDH1B1, ANGEL2, ANKDD1A, ANKRD36, APOBEC3C, APOC1, ARHGAP11B, ARHGAP33, ARHGAP5, ATOSA, ATP11C, ATP1A1, ATP1B3, ATP5IF1, ATP5ME, ATP5MF, ATP5MG, ATP5MJ, AURKAIP1, AZIN1, B4GALT2, BIRC3, BLZF1, BMPR2, BOLA3, C19orf53, C1orf35, CA11, CAPG, CAPRIN2, CBL, CCDC12, CCDC167, CCDC91, CCL23, CCS, CD163L1, CD52, CD74, CD79A, CDAN1, CDC14A, CDC34, CDON, CEBPD, CEP192, CEP43, CFAP68, CFAP74, CHD7, CHRNA5, CLASP1, CLPTM1, COX16, COX7B, COXFA4, CPSF4, CREB1, CSGALNACT2, CSPP1, CSTB, CX3CR1, CXXC5, CYBRD1, D2HGDH, DBI, DDA1, DDI2, DDT, DEFB1, DENR, DIS3, DOCK8, DPP8, DTWD2, DYNLL1, EIF1AX, EIF2AK4, ELOB, ENY2, ERAP2, ERGIC1, EXO5, EXTL2, FADS1, FAM168B, FARSB, FASN, FBXO22, FCAR, FKBP14, FKBP1A, FKTN, FURIN, GABPB2, GALNT11, GDE1, GDPD1, GET4, GIPC1, GJC1, GLIPR1, GLS, GNAI2, GNG5, GOLGA8B, GPCPD1, GRIPAP1, GSDMB, H1-10, HAX1, HBEGF, HCST, HINT1, HMBOX1, HNRNPA2B1, HNRNPU, HOOK3, HYCC2, ICMT, IFI27L1, IGIP, IL10, IL17RD, IL18, INIP, ITPR1, JHY, KIF1B, KMT2C, KTI12, KXD1, LAMP5, LCOR, LEP, LGR6, LILRB2, LINS1, LMOD3, LPP, LRRC1, LSM5, LUC7L3, MAN1A1, MAN2A2, MAPK8IP2, MBD6, MCM8, MCMDC2, MDM4, MDN1, ME2, MGAT1, MICOS13, MOB4, MRPL2, MRPL21, MRPL51, MRPS25, MSH3, MT1E, MT1G, MUC1, MXD3, N4BP2, NAA16, NAIP, NBPF3, NDUFA3, NDUFB2, NDUFB6, NDUFB7, NFAT5, NFATC2IP, NFX1, NGLY1, NHP2, NKTR, NLRP8, NME4, NOL4L, NOP10, NR2C1, NUBPL, OCIAD1, OGT, ONECUT2, PAPLN, PARK7, PARVB, PCGF6, PDCD5, PDE4C, PDE7A, PEDS1, PES1, PHACTR4, PHB1, PHIP, PIGN, PIP5K1C, PKD2, PKM, PLA2G2D, PLXNB2, PNPT1, PPA2, PPFIA1, PPM1B, PREB, PTBP3, PTCD2, PTGES2, PTGR2, PTP4A2, PTPRA, PYCR2, R3HDM4, RAB22A, RAB27A, RAB5C, RAC3, RASSF4, RAX2, RBIS, RDH10, RGS19, RHBDL2, RILPL2, RIMS4, RNASEK, RNF103, RNF213, RNF217, RNH1, RPA3, RPL26, RPL31, RPL36, RPS21, RPS24, RPS7, RRM2, RRP36, RTN3, S100A11, S100A6, SACS, SALL4, SAPCD1, SDHAF4, SDHB, SEC16A, SEC61G, SEMA3E, SERBP1, SERPINI2, SFXN1, SHCBP1, SHROOM4, SLC1A5, SLC25A34, SLC39A3, SLC44A4, SLC46A3, SLC66A1, SLPI, SLTM, SMG1, SNAPIN, SNRPB2, SNRPF, SORL1, SPA17, SPATA31H1, SPTBN1, SRGAP2B, SSNA1, STK36, STX6, SULT1A1, SUSD1, SZT2, TACC1, TAF13, TAF1C, TARBP1, TARDBP, TBC1D32, TLE5, TMA7, TMED1, TMED9, TMEM141, TMEM17, TNFSF15, TRAPPC5, TRIM13, TRIM52, TRMT13, TTC13, TTYH3, TUBB2A, TUT4, TXNDC17, TYROBP, UBL5, UQCC2, UQCR10, UQCRB, UQCRQ, USP32, USP48, USP49, UTP15, UTS2, VCPKMT, VPS13B, WASHC3, WDR83OS, WDR88, WRN, WSB1, ZFP36, ZFP69B, ZMIZ1, ZMIZ2, ZNF14, ZNF223, ZNF394, ZNF430, ZNF483, ZNF493, ZNF514, ZNF549, ZNF577, ZNF587, ZNF594, ZNF652, ZNF69, ZNF789, ZNF81, ZNG1E, ZSWIM8, ZXDC, ZYX
